Paper: PMC6103746
Gene lists read by software from the paper's tables and supplementary files (Rummagene). Names were converted to human gene symbols, whatever the organism studied; row order is not kept.

Column: elife-37754-supp1.xlsx-C-Gene
Caption: variants, and four patients carrying C9 repeat expansions, for a total of 56 cases (**Supplementary file 1A**)  (A) Patient clinical information. (B) All significant DS events with greater than 10% difference in PSI. All events found to be significantly different between each patient group (FTD, ALShigh, ALSlow, C9) and control (|∆PSI| ≥ 0.1). Events are arranged from greatest to smallest difference in ∆PSI, with ∆PSI values listed. Events without significant change in a given group are denoted with zeroes. All coordinates are mapped to GRCh38/hg38. (C) Significant DS events most correlated to hnRNP H insolubility. Events and spearman rank correlation coefficients are provided. All coordinates are mapped to GRCh38/hg38. (D) Significant DS events occurring in common RBP genes. All events occurring in a set of common splicing factor genes (hnRNPs, SR proteins, ALS-related RBPs or SMN) amongst the events found to be significantly different between each patient group (FTD, ALShigh, ALSlow, C9) and control (no PSI filter). Events without significant change in a given group are denoted with zeroes. All coordinates are mapped to GRCh38/hg38. (E) NYGC ALS Consortium Members
Genes (67): ABCE1, ANK2, ANK3, ATG9A, ATXN2, AZIN1, BBS2, BTAF1, CCDC136, CDC27, CDC42BPA, CDK17, CEP290, CHD1, CLPX, CLSTN1, CLTA, CNOT1, DNM1L, EIF2AK1, ELF2, FBXO9, GABRG2, GOLT1B, HECTD4, HNRNPA3, HNRNPH1, KAT2B, KCTD3, KIF13A, MACF1, MFN1, MFSD11, MRPS31, MYSM1, NAA35, NAXD, NMD3, PEX3, PHF14, PICALM, RAB22A, RAN, RBM39, RCN2, RIF1, RIOK3, RTF1, SHPRH, SLC12A2, SMCHD1, SNX13, SRSF5, STAMBP, TATDN1, TCAF1, TCF25, TCF4, THRAP3, TNRC6B, TPRA1, TSPYL2, UBE2L3, USP47, YEATS4, ZDBF2, ZNF280D
